Paper: PMC9425088 (part 2 of 3)
Source: Rummagene, which extracts columns of genes from supplementary tables. Genes are given as human symbols even where the study used another organism, and not in the table's order.

Column: DataSheet1.XLSX-Table_S7-Unnamed_6
Caption: Click here for additional data file
Genes (29): CLCC1, FMNL1, TMUB2, NBEAL2, NASP, BRIX1, WNK4, TUSC3, DGCR8, ACACA, UQCRH, EIF3M, ARAP1, PTGER3, METTL5, CDC42BPA, FDPS, VWDE, RAC3, ELP2, ANKS6, DNAJC21, OLA1, KNTC1, MGAT1, CPED1, RPL7L1, ECM1, EIF4H

Column: DataSheet1.XLSX-Table_S7-Unnamed_8
Caption: Click here for additional data file
Genes (293): FH, MRPL40, COA7, RFC4, XPR1, NQO1, CETN3, ZNF74, BCOR, AMHR2, TBX18, SPRYD7, CENPH, NUDCD2, FGF2, RHOBTB3, UBFD1, ZNF280B, FBXO45, HOXB6, TYW3, ECM1, SATB2, LRP5, EIF4H, SLC7A11, BZW2, IGF2BP3, NAE1, HOXB9, DARS2, DNAJC2, DCUN1D5, TRIM24, SSB, NET1, DSG2, DAP3, ALDH1L2, IPO7, AHCYL1, TWSG1, CLNS1A, PPM1E, C22orf39, ZNF311, KDELR3, UBA2, UQCRH, NDC1, GTPBP4, CAPRIN1, OLA1, EFCAB10, RDX, ETV1, MRTO4, NMU, METTL5, CPED1, ASNS, ACLY, ATAD5, KLHL23, QSER1, CEP57L1, MYH10, CPEB1, WDR43, DDX1, MAPDA, USP14, SCIN, TSR1, CMBL, MAP1B, SMC1A, CCT6A, SKP2, CDC45, PYCR1, CLCC1, LCA5, MRPS16, ELP2, GTF3C4, RBM28, MCUR1, ANKMY2, SPTBN2, PDCD2L, OSBP, DNAJC21, MEX3A, PDCD2, SMIM13, FDFT1, LMLN, GALNT5, FBXO5, AK6, FSCN1, METAP2, AFG3L2, DNMT3B, KCNN1, RPF2, RAC3, NDC80, SMARCC1, WDHD1, AIRIM, NAA35, MSH6, HOXB4, PCCB, PSMG1, ASAP3, STAR, NSUN2, DONSON, BLMH, ZIC2, TMEM41A, PSMD5, EZH2, NCKAP1, SLC16A1, HDDC2, LEPR, USP48, EME1, PNCK, PRAME, SP6, GABRE, SCARB1, URB2, HSPA4L, GALNT12, GCSH, SYNCRIP, WWC2, ACAT2, NUP205, TMEM97, DNAH14, PTGR2, TOM1L1, AGRN, BOLA3, TIMM8A, FAM178B, NCBP2, FGFR4, DNAJC12, NASP, CDC42BPA, STRIP2, WDR12, DNAH8, ERCC6L, UCHL5, CBX2, ACACA, DHRS11, NUP133, RELN, CRKL, PPP1R26, BRIX1, GTF2H3, TMEM74B, MOCOS, FOXH1, RAD50, GART, ADH5, EI24, SLC10A4, IL23R, MTIF2, SEH1L, CALB1, TMEM209, RPL7L1, CAV2, ALDH1A2, XPO5, ZMYM4, RFWD3, FASN, CENPN, YDJC, NHSL3, NUDT21, BAG2, HSPA4, KRT18, CYP51A1, POLR3G, GLO1, YWHAG, MSH2, CHML, VWDE, IGSF3, MEX3B, ZNF584, GORASP2, BTNL9, ARHGAP6, GMNN, GGCT, EIF2S3, LONRF2, PTPRS, LAPTM4B, PUS7, CSE1L, MRAP2, GNL2, LRP12, ITPKA, ORC6, RHEB, GAL, TIMM17A, NUP43, TEX10, TET1, PGBD1, ETV4, XRCC2, RAI14, KCNK5, TUBA1C, FGFR3, PTGFRN, TRIT1, XPOT, THUMPD3, SNRPG, NUP107, FADS1, CKB, TFB2M, MAK16, DFFA, PAXIP1, SNRPD1, SERHL2, MTX2, LRPPRC, PTK2, CHAF1B, PKP3, TTF2, PTGER3, SMYD3, ANKS6, FBXO22, ASIC4, PSMB2, SSX2IP, NUP155, LRRC8E, UCK2, HACD3, KCNMB3, DUS4L, KRT8, KDM1A, TMEM98, MRPL30, POLR2D, SLC25A13, GMPS, CALU, MRPS30, ICAM5, CA8, TJP1, STIL, NAA15, PREPL, KIF14, RAD1, NR2F2, FAT1, ZYG11A, CEP70, BLTP3A

Column: DataSheet1.XLSX-Table_S7-Unnamed_9
Caption: Click here for additional data file
Genes (724): CAPN1, GRK2, TRIP6, DEF8, SELENOW, KRT8, DIP2A, PTP4A2, PRMT7, MCFD2, TRAP1, ZGPAT, PGGHG, TXNIP, TRMT1, BABAM1, PSMB4, DTYMK, UQCRQ, SLC25A37, GATAD1, CCNK, HEXD, ATP13A2, SMARCA4, VAC14, CTSB, NDUFS7, ANAPC15, NUCB1, EIF4G1, RBCK1, EIF6, COMT, UAP1, NME2, RTEL1, SSR4, PLEKHG2, MAN2C1, BSCL2, ABHD17A, UBXN1, BSG, ABCA7, ALDH2, RAN, STK11, MRPL38, CARS1, ORC6, DNAJB12, OAZ1, PPFIA3, KNTC1, AGRN, ADPGK, CPNE1, SNRNP25, RPS3A, PCLAF, TRAPPC1, CBX5, UBA3, TCERG1, NECTIN2, ARIH2, MRPL18, NRDC, TRAF4, SERHL2, VDAC3, HMGCS1, CRTC2, BBLN, DEAF1, DCXR, ASL, ADARB1, KIF18B, MRPL28, PLXNB2, AURKB, ACTR3, TMEM41B, TBL2, G3BP2, CDT1, SAMSN1, TNNT1, DHRS3, GBGT1, GTF3C1, SAFB2, PABPC1, CC2D1A, NFE2L1, EXOSC10, NELFCD, NBR1, SPNS1, RPL15, ALDOA, PFDN2, JMJD8, NNT, CDK16, OXLD1, PAFAH1B3, B2M, YWHAZ, RPL21, BCKDHA, RBM3, NDUFB8, SREBF2, SGF29, FTH1, IFI27L1, CENPK, HPS1, PHF19, RWDD1, CANX, ATP5F1B, PACRGL, DNM2, GTF2F1, HNRNPUL1, RBM42, CCS, RNF166, BRD9, ADCY7, MAN1B1, GAPDH, TARDBP, MAN2A2, BNIP1, MED25, PRKCSH, FBXO7, YIPF2, SLC16A1, MBD5, API5, CDC6, SACK1A, IDH3G, RAD23A, MCRS1, DNMT3B, U2SURP, TUBG1, HCFC1R1, PHF1, COG8, THOC1, MBOAT7, ARFGAP2, ZDHHC8, ENOSF1, LDLR, NT5C3B, TRIM41, SAFB, AP2A1, RAP1B, SCYL1, FDPS, PCCB, ARHGDIA, TELO2, CDK4, RACK1, RHOT2, DAZAP1, NBAS, EEF2, ADGRL1, MFGE8, CIZ1, ACTN4, EXOSC2, ARF1, ZC3H18, XPC, PCBP2, HNRNPF, RFESD, ATRAID, GAK, SSX2IP, ANKRD13D, DAP3, BCR, RSL1D1, EEF1D, ZC3H11A, SEC14L1, TROAP, MFF, ATG2A, HMGN2, PLOD3, EXOC3, HSPA8, DNAH14, SCAMP2, GPN3, SUSD3, CCHCR1, UNC45A, PTPN18, PMS2, E4F1, SLC20A2, RAB27A, PDHB, KLHL22, PPP1R35, IL40, VARS1, DHRS11, LLGL2, KHSRP, LAMTOR1, MBD1, FASTKD1, ARHGEF1, PTPN7, AZIN1, MRPL34, CYBC1, WDR74, ASAP3, GPI, PSMD5, RAD51, BCL2L12, EIF4G2, ABCB8, HDAC6, NEDD4L, DDX39B, EIF3B, GUK1, BRD2, PISD, TCF3, AIFM1, CPSF4, UNC13D, TGFB1, CCNL2, BTK, SLBP, C8orf33, SUPT5H, FAH, SH3BP5, HNRNPD, PPT2, PLEKHG4, RABL6, HSPG2, MGAT4B, MFSD2B, PML, FASTK, MYSM1, GLUL, KDM1B, CSNK1G2, FDFT1, PNKP, RALY, KIFC3, UGGT2, RNF114, MRPS22, AMPD2, VDAC2, RPL22, PPP1R12A, MICALL2, ETFA, VAPA, PTGER3, COPE, GLYR1, MRPL52, NOL6, GRHPR, DCAF16, NSMF, PCID2, LBHD1, RPL18, RPLP0, DCTN2, LARP1, GABRE, ZNF496, BECN1, SPTBN2, TARS1, CAPNS1, RECQL4, CCT3, RPS6KB2, NACC1, RRP1, ABHD14A-ACY1, RTN4, OSGEP, ARHGAP4, RANGAP1, NOSIP, ISOC2, IMPDH2, TTC17, ZNF581, PSMD3, DPP7, RAB24, MPC1, PDCD2, INSIG1, MAP2K2, SCRIB, CDC25B, H3-3B, RPS16, SLC2A1, OGFOD2, FIBP, TFRC, KATNA1, TRIT1, ACBD6, RPL23A, SDR39U1, LSS, LYRM7, EDC4, SLC25A23, CAMTA2, SELENOH, TALDO1, ANXA11, AURKA, IRAK1, METTL13, PNPLA6, ARHGAP22, EMP3, RERE, TYK2, SCAP, SIPA1, FDXR, IMPDH1, IFRD2, YIF1B, PLPBP, GNB2, PKM, CAPN2, PARP6, AURKAIP1, PTGES2, REEP4, UBN1, HNRNPA3, DGCR8, APOC1, KEAP1, BTNL9, TPM3, ATP1A1, EIF3K, TOP3B, EIF2D, TM2D2, C21orf58, MYO19, NKTR, PUF60, POLD2, PPIL2, SYVN1, ADD1, DMAC2, MBD3, TMEM141, USP20, UBE2G2, ATP2A3, SPAG9, CDK10, SLC6A8, HGS, ADAMTSL5, DNAJC7, AFMID, NQO2, DNAJC19, SREBF1, R3HDM4, CD46, DDX11, CREBZF, HNRNPK, STAT5A, ATAD3B, PILRB, KLHL17, ST3GAL4, EZH2, ZSWIM8, ANAPC5, LUC7L, TEAD4, ATG101, NUP62, CMC2, CKB, PPOX, CNN2, SMDT1, PSMD13, HSF1, NCOR2, BID, QKI, RELA, GANAB, IMP4, COCH, CES2, UBALD1, HMBS, EIF2B5, MVK, WDR13, MCM7, TKT, ECI1, SF1, IL17RC, RCSD1, FLII, TMEM214, CTTN, WDR18, UBE2A, SRSF4, SDHA, GGA2, PRKAR1A, MGRN1, MTHFR, RPS9, ADAM15, HSPD1, COPS7A, DNM1, RABGGTB, TUBB6, CD63, TSG101, FBXL6, FANCD2, RUSF1, CXXC1, EIF4H, HP1BP3, PAM16, PIEZO1, SRPK1, RPP21, FLCN, PPP4C, SNRNP70, RAC3, CLIC1, ARID3A, NDUFV1, ASB1, CLN3, TAF15, ARHGAP6, HMGB3, CASP3, MPP1, SLC25A39, ZNF655, AKAP8L, ISYNA1, UBAC1, GABARAPL1, PMS1, DELE1, EBP, HOOK2, GUSB, FBXW2, PKN3, RPL27A, ZFAND6, ZMIZ1, USP33, MPV17, PTBP1, DIS3L2, ILK, UBE2I, ACADVL, SCAF4, UBL5, PLXNB1, TUG1, NOP53, PRRC2A, PHF12, MYO9B, CNPY2, CNDP2, RNH1, UBE2D3, HDAC3, MACROD1, TMEM33, TMC6, HJURP, GOLGA2, UBE2S, MRPS11, MRPS12, NCAPH2, NEIL3, HAUS7, MRPL43, ESYT2, S100A6, TBC1D9B, DCAF6, CPNE7, NOL7, DBNL, DXO, SSBP4, INTS11, TBCA, BORCS8, TAF6, ATG9A, ANKRD36, ASNS, MDK, ZNF385A, CS, ACTB, METTL8, CEP170B, VASP, FLNA, STAT5B, REPIN1, PLD3, COPG1, NARF, JTB, LRRC42, SMPD4, PSME3IP1, EHBP1L1, LRRC61, EIF3H, DCTD, ARFIP2, UQCRC2, SLC3A2, NPLOC4, AK2, FTSJ1, NT5DC2, NECAB3, ICAM1, WSB1, MACROH2A1, C1orf159, GHDC, TMEM165, MVD, PLCD1, RGS14, SH2B1, NDUFA10, TAF9, HMGB2, WIZ, SH3GLB2, USP19, PUS1, DHX40, ADD2, NFE2, STXBP2, TANGO2, P4HB, ADSL, TRMT2A, COMMD3-BMI1, SLC29A1, ELK1, SMIM19, TK1, MAST2, CENPV, TNIP1, TSC2, SLC25A5, NBEAL1, MOSPD3, CPSF6, TNNI3, GART, ATP5F1A, ZC3H4, EXOC1, EOLA1, PPP1CB, DYNLL1, GATD1, PKMYT1, STARD3, KMT5C, ENTREP3, DMAP1, CCNG1, NAMPT, AGAP3, SPCS2, MCM5, TCOF1, OCIAD1, STAR, RANBP3, ELP2, DDX54, MFSD12, PTMA, BAG6, CLTC, PIH1D1, TFR2, PLEKHH3, SLC25A17, NDUFC1, ADAMTSL4, BLMH, ATG4D, STK25, PRICKLE3, PARK7, KRT18, TAF1C, LMNA, LTBP4, MSL1, UBB, DMTF1, RPL13, ENO1, PPP5C, MYL4, AGPAT1, SUN1, FBXO22, RPL8, DNPEP, FLOT2, NIBAN2, GATAD2A, NDUFV3, HARS2, SLC11A2, MDH1, ITGB3BP, TKFC, HNRNPDL, SRSF9, ARPC4-TTLL3, ZNF276, OSBPL9, FADS1, HPS4, ERCC1, SLC22A4, MAP3K8, SLC4A2, DVL1, YDJC, GGPS1, EGLN2, CORO7, ZNF207, RPL13A, GGA1, SEC22C, PPDPF, SARS2, NUF2, TRIM27, HDAC7, SH2D3A, DKC1, TMEM161B, NAE1, AKT2, PYCR1, SLCO2B1

Column: DataSheet1.XLSX-Table_S7-Unnamed_10
Caption: Click here for additional data file
Genes (36): ELP2, YDJC, CKB, RAC3, PDCD2, SSX2IP, PYCR1, DNAH14, EZH2, SERHL2, BLMH, FDFT1, SPTBN2, TRIT1, NAE1, ORC6, EIF4H, DHRS11, STAR, FADS1, FBXO22, SLC16A1, ASNS, PTGER3, PSMD5, KRT18, GART, DAP3, PCCB, BTNL9, DNMT3B, ARHGAP6, ASAP3, KRT8, AGRN, GABRE

Column: DataSheet1.XLSX-Table_S7-Unnamed_12
Caption: Click here for additional data file
Genes (625): SSH3, ARHGAP9, NCBP2, EIF2S3, KDM6B, GMPS, RARA, NT5C2, PPIL1, LAIR1, HBA1, BCOR, SEMA4A, SNRPE, NUP43, POLR3G, ROR2, TAPBPL, YWHAG, GCSH, USF2, NAE1, ASIC4, PGBD1, RNF167, CTBP2, LILRA6, WNK4, TET1, LAT2, MCUR1, SLC12A9, AMHR2, LRPPRC, TWSG1, SATB2, ZFP36, RIPK3, ELMO2, SBNO2, PADI4, DNAJC12, LRRC8E, GNL2, UCK2, FOSL2, C11orf21, JAK3, GMNN, EZH1, QSER1, RHPN2, ATG16L2, WDR43, ARHGAP30, PSMG1, TNFSF12, SLC25A28, MLF1, TREM1, AQP9, IFI30, PNCK, TOM1, RAC3, HSPA4, TNFRSF14, TRIM24, GSDMD, MFNG, CDC6, S100A9, HEATR1, XRCC2, KRT8, ZNF850, CHAF1B, MAST3, IARS2, GGCT, CPEB1, TUBA4A, CCDC88B, ACAA1, DLK1, LIMK2, PPAT, KCNMB3, RFWD3, KIF14, KRT18, MSH2, C1orf162, IL2RG, FBXO17, PNRC1, CKB, TAP1, TMUB2, ANPEP, AK6, GLO1, PNPLA6, XPO5, GTSF1, TMEM71, SKP2, WDR12, STK38, CTSA, USF1, EFCAB10, TOM1L2, CORO1A, DEDD2, UBASH3B, EXTL2, ORC6, LONRF2, HOXB4, HBE1, MACC1, PPP1R18, CD14, GABARAP, DNMT3B, IL16, UBXN11, HOXB6, RCOR2, ZMYM4, UCHL5, MOB3A, SMYD3, SCD, NPEPL1, PTGFRN, DUSP1, SP6, TBC1D10C, FAT1, NSUN2, TOMM20, FAM178B, ATP6V0D1, ARHGAP27, SLC37A1, DOK3, ZFPM2, CEP57L1, ABRACL, HOXB9, SQLE, RXRA, HBB, CFP, NUDCD2, ECM1, CYTH1, CALU, ITGB2, TOM1L1, MSMO1, HMGCS1, PSTPIP1, PUS7, MOCOS, ARL1, SSBP1, AIRIM, PSMD5, MAP3K3, SYT11, KCTD3, NASP, ALDH1B1, MYEOV, LGALS9, OSER1, RBM28, STAT6, APOBR, ALDH1A2, RAD50, LPAR2, HLA-A, ASNS, MBD2, SELPLG, PSMB8, AKNA, AHCYL1, LRRK1, USP4, UNC119, TYW3, SMIM13, NOSTRIN, CPQ, GOLIM4, VGF, TCIRG1, POLM, MAPK13, SPRY4, TINF2, GMIP, HDDC2, BCL3, EME1, RNF166, CDC45, DOCK2, CA8, STK10, ADAMTS14, U2SURP, MAPDA, EGLN2, FASN, IFITM2, ACVR2B, SCG3, VANGL2, ERI2, RGS19, PKP3, FGR, FDPS, SPRYD7, TFEB, BRIX1, MRPL30, ACSL1, UBAP1, BEST1, CCDC159, SH3BGRL3, APOOL, XPOT, BTNL9, PSMB9, COA7, SNRPG, GART, DNAH14, HACD3, AIG1, CLDN12, ZNF584, NLRC5, EHD1, ZNF311, METTL5, RAC2, CYBB, KCNAB2, AFG3L2, EIF3M, TOMM5, MVP, FGD2, ELP2, NDEL1, MYO1F, KCNK5, ADAM19, HENMT1, KNTC1, FOXH1, ITGAL, CPED1, DARS2, IKBKB, IGSF3, INPP5K, CDKN2D, TSTD1, DCUN1D5, ALOX5, RASAL3, DKC1, ICAM3, CLN3, SLC16A1, TRIT1, SNX20, ACAP1, PLEKHM1, FBXO22, ARHGAP21, NHSL3, IRF5, SH3BP2, PTGR2, TAGAP, NR2F2, RHOG, RPF2, EI24, FMNL1, CFAP263, LYZ, CCT8, PTGER3, PREX1, RAD1, ZCCHC7, FBXO45, SPTBN2, ITGAM, PRR14, DENND1C, WDHD1, PARP10, NFKB1, NAA15, GRIN2D, FPR1, MLKL, RASSF4, MEX3B, HIC2, RFC5, WAS, HCK, CBX2, FCGR3A, PILRA, ANKS6, PPP1R26, DFFA, MAP2K3, GALNT12, ERCC6L, PGM1, ALOX5AP, ACLY, ACAT2, PDCD2, PLA2G12A, THEMIS2, ANKMY2, ASAP3, DHRS11, PIK3IP1, DHRS7, PGM3, NBPF14, CSF3R, RELN, S100A6, ITPRIP, DENND2D, BAG2, PRRC1, AGAP2, BOLA3, LARP4, PTPRH, SYTL1, THUMPD3, PSMB2, METAP2, GTPBP4, UQCRH, TSR1, ACACA, OSBP, DDX1, SCIN, HLA-E, MRPS16, YPEL3, DONSON, FSCN1, IQSEC1, POLR2D, SSB, SLC43A2, ZNFX1, TBC1D22A, HBA2, TFB2M, CEBPB, SPSB3, SLC44A2, S100A4, FADS1, USP14, CAPRIN1, CEACAM3, SH2D3C, PTK2B, CELSR2, ZMYND8, DLAT, MGAT4A, DBNL, CETN3, RANBP1, LINGO1, SCARB1, ITPKA, ADAM8, LST1, TMEM41A, LRRC25, STAR, UNC93B1, COTL1, TYROBP, ITPKB, PAXIP1, MAX, MAK16, FGF2, OLA1, IFFO1, GPX1, CNPY3, PBK, MAP1B, TIMP2, DNAJC21, ARRDC5, CENPH, ZYG11A, CLCC1, GPSM3, CAMTA2, MXD1, MAN2B1, LEPR, DHRS2, DNAH8, NQO1, KDELR3, CEP70, DGCR8, MEFV, PYCR1, NUP155, URB2, DENND3, CCDC8, LTB4R, EZH2, MICAL1, KDM1A, GAA, MYO15B, FH, PPM1E, NET1, IFT25, PTPN6, CYLD, PHYKPL, NDC80, BST1, DSG2, MEX3A, FCGRT, TNK2, PCCB, ARPC2, EEF1E1, RHBDF2, MRTO4, RASGRP2, PLCG2, ABR, LDLRAD4, OSCAR, LILRB2, YDJC, C5AR1, SIPA1, CDC42BPA, LRP5, PSMD14, FCER1G, BLTP3A, EIF4H, SLC25A1, GALNT5, SPI1, ENPP3, LIMD2, WWP2, GTF2H3, B4GALNT1, SERHL2, PLEKHO2, C22orf39, CRKL, NUP133, MRAP2, FGFR4, SYNCRIP, CIDEB, DAP3, TMEM97, IRF9, SMARCC1, CYTH4, SNRPD1, MRPL39, DUS4L, FBXO5, CDA, TMEM209, SSX2IP, NDUFA5, KCNN1, TRAF3IP3, STX4, MDK, ST3GAL1, PRAM1, MSH6, HLA-F, CALB1, VAV1, NUDT21, CCT6A, TSC22D3, THOC2, NBEAL2, ZFAND2B, ARAP1, NAGK, MRPL40, TNIP1, RILPL2, FGFR3, ARL8A, VWDE, KLHL23, RHOBTB3, ZNF280B, CEP85, ARHGAP4, HSPA4L, AGRN, LSP1, SLC11A1, RFC4, CLNS1A, GNAI2, PRAME, RFC3, ZDHHC18, LPXN, ZNF74, SLC16A3, STIL, SLC7A7, DEF6, LCA5, POU4F1, GPR108, IRF1, MBD6, ICAM5, ZNF506, GPS2, IPO7, HSPG2, SFXN3, IAH1, KRT19, NUP205, ARRDC1, TIMM17A, PDLIM2, EMILIN2, IGF2BP3, TUBA1C, LILRB3, TMEM74B, CERK, EXO1, BLMH, LAPTM5, R3HDM4, KLF2, LRCH4, RAP1GAP2, SLC15A3, GTF3C4, DNAJC2, ISG20, RPL7L1, CYP51A1, MYO1G, PITPNC1, LGALS3, POU2F2, HGSNAT, ANKRD13D, ABCA8, NDC1, STRIP2, ARHGAP6, RAI14, PSMD11, BIN2, CMBL, WWC2, FDFT1, BZW2, MYO5A, CSE1L, SEH1L, CENPN, ATAD5, MKRN3, INPP5D, ATOSB, MEIS2, TPD52L1, ACSM3, PAICS

Column: DataSheet1.XLSX-Table_S7-Unnamed_13
Caption: Click here for additional data file
Genes (2066): PTBP1, OXLD1, MACF1, MBNL2, PLEKHB2, SLC25A29, TSSC4, ZNF74, RBBP4, ISOC2, PCF11, CDK4, POLR2H, TMEM63A, MCRIP2, PIGN, TRAPPC9, MBD3, HAGHL, RAB5B, ALDOC, HERC2, CTDNEP1, NECAP2, PPOX, NAP1L1, MKRN3, SLC25A5, STXBP4, INSIG1, SENP3, ST3GAL2, PILRB, SLC38A5, DCAF6, ARPC2, TRAF4, CIT, NPRL3, XPO6, TPM3, PMPCA, RAB11FIP1, TNPO1, CPSF6, ALKBH8, SLC25A23, MAP4K4, BAD, CSNK2A2, TAF15, FANCG, PAM16, MOV10, MBD5, TARBP1, DBF4B, KNTC1, ANXA2, HNRNPA2B1, SREK1, OXCT1, GBE1, KCNAB2, COX5B, U2AF1L4, PRKRIP1, ALAS2, RPS6KB2, ATP6V1E1, UBB, BRD2, TRABD, SLC11A2, PCSK6, CCDC51, ZFTRAF1, MTCH1, KATNA1, TMC6, TXNDC17, NBAS, ISY1, RAD17, OGFOD2, KRT8, SIRT7, TRAPPC12, PIGG, CYBC1, SNAPC5, TRA2B, RPL8, IFRD1, NFYC, CSDE1, NT5C2, MAP2K2, SMAD4, MCRS1, RIC8B, SAT2, KMT2E, CALM3, SEPTIN9, ATF7IP2, AP2A2, UFD1, MORF4L2, CCNB1IP1, CHD2, CLCN7, MCM8, TPM1, SMARCA2, RPS9, VMP1, ANTKMT, AKAP8L, MRPL22, PIEZO1, TIA1, PRKCSH, IFNAR1, RIPOR3, RBM17, SUMF2, NET1, RNPS1, EIF2S3, CCM2, AARS1, SPNS1, CDC6, ARID3A, RANGAP1, CLTCL1, UIMC1, NDUFA7, CHAF1A, ANP32E, COA1, IMP4, ABHD14A-ACY1, R3HDM4, MGAT4B, ACADVL, GPS1, DHX15, BUB3, CTNNA1, MEIOB, CNIH1, ELK1, FOXRED1, EXOSC3, MKRN1, ALKBH3, NUP98, HBA2, CARD8, CDK5RAP1, ERCC3, GALNT12, PTGES3, RNF215, MTHFD2, DALRD3, UBE2D2, CKB, ERMARD, REXO1, RAB5A, ANKHD1, SLC12A4, NDEL1, ARIH2, KATNB1, PPA2, GHDC, HSPA14, ASCC2, CTBP1, TIMM10B, GPBP1, POLE2, TRAP1, CHP1, CDK11A, CMBL, METTL23, MPC1, CUX1, RPS28, KDM6A, NBEAL2, SLC39A1, HSP90AA1, EGLN2, UROD, IMPDH1, ETFA, INO80B, EXOSC8, CHID1, NLRP1, HSF4, MPPE1, OXR1, MAP1S, CANT1, ATP6V0A2, AKAP8, WWP2, PLCXD1, DENND4A, ULK3, NDRG2, MAN2A2, GATA2, TMEM184B, MLST8, ZFPL1, COPE, ACY1, ADSS2, CRTC2, RPL30, ZP3, DCAF8, GGNBP2, AP2M1, EIF1AD, TSEN15, AKT1, SPDL1, STK40, YDJC, ABHD16A, TPCN1, EIF4G2, ATAD3B, DDX5, ATIC, DMXL2, YTHDF2, AURKAIP1, CANX, ANKLE2, NARF, NRDC, LMNA, DNAJC2, ISCU, VPS28, DHX38, TFPI, GOLGA3, DNMT3B, UBAP2L, ATP1A1, SNX14, CCNK, DNAJA3, MAP4, TLE5, RABGAP1L, GABBR1, TP53BP1, FKBP2, SGSM3, MAGEB1, ANXA11, PTK2, VTI1A, RAC3, BCL2L13, BUD23, MAD2L2, MUS81, ZSWIM8, CYFIP1, SHKBP1, HSPA9, SLC29A2, PPIL2, NR2C1, RPL23A, HAUS5, TFCP2, PDLIM5, SPG7, GNE, FAM114A2, TMEM192, FAM193B, SRSF4, ABCB8, PPP1R7, VWDE, CAPRIN1, DLG5, SND1, PLEKHH3, PIGL, NDUFV3, FECH, CCDC91, ALDH2, AK2, NOP16, AUP1, WDR48, PAK4, RNF126, RPL7L1, SMARCC2, KCTD9, SMYD3, PHB2, SLC37A4, TRIP6, ILK, TIMM50, RNF34, HYOU1, CEP95, SAV1, AMPD2, MAGI1, UNC13D, PDCD6IP, MRPL20, GPBP1L1, PARP12, SMIM7, D2HGDH, SUN1, TACC3, ZNF706, PARP6, NUP214, AIG1, TLN1, CHFR, GRAMD1A, HSF1, ECI1, ZNF207, CA11, AVL9, COPB2, BCR, RBM5, GYPB, PRP4K, UBXN1, SPPL2B, LNPK, EIF5A, AP3B1, TNRC6B, ELOVL7, PKN3, WDR62, NUP54, TAPBP, PPP4C, MINK1, ATP13A1, TAF1D, DNM1, KYAT1, CBR4, TMEM205, TTI1, RNF149, TBC1D10B, VPS37A, FAM76B, SLC16A1, OPTN, NOAZFP, RBM38, EDC4, EVI5, HNRNPH1, SEC24C, PAPOLA, TROAP, ACTG1, GART, DCAF11, OARD1, RAD9A, USP36, METTL13, PDCD5, CERT1, GAK, CUTA, TMEM168, TPD52L2, AFMID, APEH, SETD5, CTTN, RPS3, CCDC136, ZDHHC14, WDR13, KSR1, IDH3B, RPL13, GBA2, TMEM214, PTS, TRAPPC3, PDCD2, FURIN, INTS3, PPP5C, TTC7B, NOL6, LRPPRC, UBE2J2, TNIP2, SLC35A2, NUF2, MAEA, CCNL1, THOP1, PDCD6, HNRNPA1, ZFAND1, MED25, ACSS2, MIER2, CYRIB, SACK1A, SMC6, C1orf159, PTPN18, BECN1, IMMP1L, CEBPZOS, BCAT1, DPH5, ELAC2, JTB, SHMT2, VARS1, RCCD1, HP1BP3, OPLAH, KIF22, CORO1C, RPS16, MDK, RPLP0, RPS13, RNF138, SMARCB1, FBXL6, PRICKLE4, RHOT2, ESS2, BAG6, HDAC6, STX4, SAAL1, ADD3, DDX39A, CCAR1, PIH1D1, MCFD2, NDUFB6, SEMA4C, CIZ1, METTL17, VDAC2, CRY1, COPS7B, TENT2, KTN1, SNRNP200, PRELID2, PARG, CMPK1, COQ7, UBE3B, CD55, TRIM13, ANAPC5, RAB27A, RFC5, GATAD1, PPP2R2D, PTPA, CELSR2, SLC50A1, COPS7A, SQLE, BUD31, CHCHD10, RBSN, ATXN2L, CNOT10, RPL15, COX17, LUC7L2, STON2, PFKP, LSM7, TRIM65, ARGLU1, ARHGAP11A, TM2D2, NUDT22, TMUB1, WDR45, TALDO1, RNF181, BCOR, TSEN54, RHOQ, CDK5RAP2, FAF1, PSMD3, SH2B1, WAC, ITPRID2, ZNF681, SDHA, H3-3B, MOSPD3, WDR77, MRPS5, AKT1S1, ECHDC1, PSRC1, HMGCS1, RPS11, LIMA1, LRRFIP2, GATAD2A, ERCC1, ATP5F1A, AKAP19, MED15, SIKE1, DNHD1, DDHD2, METTL25B, UBAC1, RPP30, HSBP1, GARRE1, CSAD, UCKL1, LIMK1, EIF4H, SRSF1, UBAP2, STXBP5, EZH1, ORMDL1, CWF19L1, WSB2, DENND1A, GLB1, THOC1, STARD3NL, POLE, INO80, CD151, NMT1, EXOC1, NCBP2, FASTK, ANKRD17, SURF4, BRCA1, HAUS3, IER2, FAHD2A, RGS5, CDC45, IFNGR2, ZNF23, DEDD, CORO1B, NOL8, ACTR10, GGCT, LDLR, BORCS8, FKBP8, GTPBP1, RBM19, MLLT10, GDI2, ASL, TUBG1, PPFIA3, PRMT7, FHL2, POLR1H, DDX39B, SEC31A, RALY, VPS13B, ADCY7, DLAT, CPNE1, PLXNB2, KNSTRN, OTUD7B, PDHX, APEX1, RBM23, MS4A3, ZNF496, GTF2I, NOS3, MECR, KANSL3, LRP8, TUSC3, PIP4P1, DMPK, NUBP2, RAP1A, PPP2R5C, NUP160, DUS3L, ATG9A, LTO1, NPIPA1, LONP2, SACM1L, ARMC6, TEAD4, HCN3, LPIN1, AURKA, COCH, WIPI2, SEC16A, GIT2, NTPCR, MRPL38, TMEM263, PCNT, GBGT1, KDM5C, SRSF11, PIGH, PFDN2, RAN, HMCES, HNRNPM, TTC13, AMD1, FASTKD1, DOT1L, ENTREP3, LTA4H, YKT6, MRPS11, PCBP2, CCDC174, WDR27, SLC75A1, ATP6V1H, GTF3C5, PYCR1, C6orf89, IFT52, SNRPE, FAM222B, RWDD1, TRAPPC14, PGGHG, EGFL8, STIP1, AP4B1, TRIM11, POLR2E, PHF20, KRABD5, GABRE, SEC14L1, SYMPK, PRKAB1, NFE2L1, ZZEF1, ACTB, PTP4A3, ADD2, TAF6, TFR2, ESRRB, ATG2A, CGGBP1, GORASP2, DNAJB6, DCTPP1, METTL26, FBXO22, P4HB, RPAIN, SLC20A1, CEP44, TRNT1, ARPP19, NASP, TYK2, RPS6KA3, HMGCR, MTFR1L, ABCE1, RABGGTB, PISD, SAFB2, PLCG1, SDHC, LIMS1, GABARAPL1, NIPA2, PPHLN1, CREB3L2, HECTD4, CISH, RBM42, TCF3, DVL1, MFN1, ZC3H11A, CLIC1, MITD1, CLINT1, RBM39, HOMEZ, CDC7, TCHP, YIPF3, RECQL4, PPP6R2, ATP6V0A1, GMPS, CCNL2, HSDL1, DNAJC21, MSH5, BCAP31, RPL18, PKN1, ZBTB40, FBXL12, LZTR1, NMU, NCK2, SMG9, MRPL43, HNRNPC, QRICH1, POLI, AGAP3, PLPBP, THYN1, MYO9B, ZNF518A, BKGD, SLC43A3, HIRIP3, CNPY2, MYL12A, TTC31, SLC35F5, ADD1, PTBP3, RPS26, PCM1, SMPD4, TMEM273, ATG13, UNC45A, LUC7L, IFT172, MVD, CC2D1B, STK11, EIF1, GGPS1, FASN, PLCD1, ARRDC2, SMAD2, U2SURP, AFG1L, YIF1B, MIA3, PLD3, SLC25A39, SERHL2, TNFAIP1, RBBP6, BTK, CCDC90B, XPO1, PPP2R5D, HNRNPL, UBE2E3, PICALM, RIF1, RABL6, MIDN, ATP13A3, PTP4A2, UQCRC2, HDAC7, IARS1, PPP2R2A, PSMD9, CAST, KDM3B, HMGN2, MOB1A, PRKDC, HAUS4, CCNDBP1, FDFT1, SAFB, VPS26A, DDR1, MFSD11, THOC6, TRMT2A, TBCA, PMF1, GABARAPL2, ASXL1, DENND4B, RPL13A, STX3, CTSA, AGFG2, LTBP3, NHLRC3, C19orf25, SRSF2, RSPRY1, EIF2B5, THOC2, SLU7, PCCB, DNAH14, RFXANK, RBM6, FUS, NUB1, HLTF, RPUSD4, DDIT4, ZDHHC16, SLC24A1, CTNNB1, DSN1, TFDP2, NCOA7, LIAS, EHMT1, ABHD5, EEF1D, KLHDC4, COPS6, TTC14, APOC1, COMT, DDX41, ATG4B, RDH11, FGFR3, FHIP2B, SLC20A2, GATD1, KRIT1, PDHB, RANBP3, TMEM116, PCID2, LPCAT4, NAT9, POR, GAR1, EHBP1L1, TARS2, WASHC2C, RAD51, TRA2A, PXN, ARFIP1, CCS, MYSM1, RER1, MED16, WBP2, RANBP1, MRPL33, STAT5B, LARP4B, SPIDR, STING1, ATP5MC3, TPP1, TCAIM, SSB, UBE2A, ATXN2, ZFAND6, FARSA, TMEM18, TFG, GDPD5, CEMIP2, IMPDH2, TMEM59, IGHMBP2, ACTL6A, RGS14, EIF3B, DMTN, DNM2, CHAMP1, CDT1, SUGP2, ORC3, NDUFS4, SUMO2, APLP2, EXOC7, MAN2C1, STARD3, RBIS, SEC22C, EPB41, KLHL17, SCART1, MYL4, ZNF138, RAB11A, PUF60, KNOP1, NF2, PLK1, COPG1, AKT2, TCF25, COPS5, P4HA2, FDXR, CKLF, PACRGL, ARHGEF1, CNN2, PSMG1, STAG2, SREBF2, LY6E, DDX3X, NAA60, ZDHHC13, CYP20A1, MAPK8IP3, USP9X, ZDHHC8, RPL27A, CDCA7, SREBF1, CLPTM1L, EML3, ZNF7, GABARAP, TMEM165, FIS1, TRPV2, CUL7, SLC4A2, NAA25, NNT, SLC5A6, CAPN15, ZNF714, METTL5, DDA1, NKTR, GOLGA2, MLXIPL, PDXDC1, MFN2, TOP3B, MORC2, HAUS7, CHKA, USP33, MGRN1, SNCG, G3BP2, PTPN2, SLC25A36, MTA1, PGM3, INPPL1, USB1, WDR1, MTHFR, EOLA2, ZNF92, NPM1, SUOX, ESYT2, TPM4, COG8, TBC1D17, DXO, SKP1, LIG1, SLC38A2, CEP57, DHRS3, PSMD11, PRPF40A, HNRNPAB, SMC1A, BABAM1, CENPL, KLC2, GLI4, FLII, HDLBP, PTDSS2, AHCYL1, CA8, ZKSCAN5, LYPLAL1, DGAT1, PAXBP1, SLTM, JMJD7-PLA2G4B, PHYKPL, SGMS1, EIF3H, TSR1, DPH7, CENPH, NDUFS7, TBPL1, DNMT1, TMEM230, ALG9, VEGFA, SPIN2B, SERPINB6, TKT, RNH1, DIS3L2, CYC1, PSME2, ZGRF1, ASNS, CHTF18, IDH3G, KIFC3, DPP7, KLHL18, AMZ2, EXOC3, DCP2, MON2, REXO2, EME1, GTF2F1, SAT1, EOLA1, MEF2C, CENPT, RASIP1, RPE, GGA1, SH3GLB2, MBNL1, MAF1, ZNF692, TCAF1, ARL5A, ZFPM2, SFPQ, YARS1, ATP6AP2, DDX23, RPL41, PHB1, SCRN2, DCXR, SCPEP1, HDAC3, MATR3, ALDH1L2, DCTD, LRRC42, AGBL5, SMCHD1, NOSIP, PLAGL1, COMMD4, SCAMP3, MTMR14, TAOK2, POLD4, TBCK, SLBP, SPTA1, SPAG9, JMJD8, SLC25A37, RMDN3, HGS, WSB1, NEK8, TONSL, PIGT, SF3B2, PSME3IP1, BAIAP2, UNC119, GMNN, TBL1XR1, TLE3, LBR, CNTRL, VDAC3, SUV39H2, DELE1, CDC16, NMRAL1, TANGO2, PCMTD1, ENOSF1, ASPM, TBC1D9B, TCOF1, SNRPB2, PLEKHJ1, STX16, RHD, G3BP1, LAMTOR1, HNRNPD, NAF1, SCAF4, FBXL5, SOCS2, DNAAF3, NAPRT, PTCD1, MLXIP, ARHGEF2, GIPC1, SCRIB, PIF1, ELP2, HPS1, HMG20A, ATXN7L3, MRPS35, TAF1, ZNF595, MRPS18C, DRAM2, DDX55, FAM13B, ADGRE2, GLYR1, ANAPC13, ATP5F1B, MKNK2, ANKZF1, NUP85, SLC27A4, COMMD5, HNRNPU, SMDT1, SBNO2, HPS4, PPP1CB, DMWD, CDIPT, RNF123, DGCR2, NCBP3, MTERF1, RUNX1, EEF1B2, PRMT1, GGA2, PPP1R35, SLC25A1, RBM28, PHPT1, INPP5K, SSR3, IKZF1, KDM2B, SLC6A8, ELOVL6, ALG13, EIF4E2, COQ8A, QKI, TNNT1, ENTR1, GPAA1, MTF2, CDK10, LMAN2, CNTROB, NSD2, RASGRP4, ATRAID, CDK5RAP3, PIGK, POLG2, ALDH1A2, ZCCHC10, RAD23A, PPP6R3, UBE2D3, MCM5, DGLUCY, POLR3E, OGA, MUTYH, S100A13, C11orf98, API5, COG7, FAAP20, SNX1, MACROH2A1, NDUFA10, FOXO4, PNKP, MTCL2, HBP1, MBD6, KMT5C, AGTRAP, RPGR, SEPTIN5, CCT5, TRMT1, RHBDD3, BIVM, SEPHS1, PNCK, MVP, CTSB, PKMYT1, FLNA, WHR1, YIPF2, BCLAF1, CCNG1, UBE2G2, SCAP, TMEM50B, HCCS, ARFRP1, STARD8, INTS8, PHF12, RNF40, NADK, PRAME, WDR70, DNAJC19, MRPL18, TSPAN14, ANKRD10, EIF4G1, DGUOK, HMGB1, LRRC14, SLC3A2, TARDBP, ANKS6, TMPRSS4, GUK1, SSBP4, RTEL1, APBA2, ST6GALNAC6, IPO13, PUM1, ARL1, NLRP2, VASP, TK1, CELF1, VPS26B, DDX11, MTMR12, DERL3, TMEM14B, TCF12, ACCS, RNF213, CS, MTHFD2L, MAPKAPK5, PDXK, PPP1R12C, WDR18, HMGB2, ARL6IP4, DDX56, MFGE8, EIF6, SCYL2, ASPSCR1, USP4, SEH1L, IFT80, GPSM3, RPSA, BAZ2A, METTL3, FLVCR1, ANXA5, KDM1B, TFRC, INTS10, LRCH4, COPB1, PSMF1, KATNBL1, KEL, SLC2A3, DMTF1, DPM2, BCL2L12, PDLIM7, MECP2, KIF13A, XRCC6, ZDHHC9, NIBAN2, AURKB, NACA, SRSF3, CEP57L1, COA4, GPN3, ZMIZ2, FTH1, FADS1, PIDD1, EFR3A, GOSR1, PPP4R3B, GLMP, POLR2B, NBPF1, ZNF672, SFI1, CCT4, GRN, CFH, NPC1, TTC3, NCAPD2, STAT5A, CBX5, MAP3K7, NCOA4, VRK3, CD63, ABHD17A, MPP1, PSMC5, PPP1R3E, HMGCL, EPB41L2, MAGED2, PKM, NOB1, NCKAP1, ALDOA, IDI1, ARPC4-TTLL3, CBFB, UBXN6, FLOT1, TMEM62, IQCB1, KRT18, S100PBP, MINPP1, PTCD3, OCIAD1, FASTKD4, BORCS8-MEF2B, RCSD1, LIG3, ALKBH6, NSMCE1, PSMD6, TMEM141, TRIM41, CSPP1, RAP2C, PLEKHA4, KRI1, MRPL52, MYBBP1A, CDC25B, PITRM1, ITGB3BP, M6PR, VEGFB, SKIC3, INTS11, ARHGAP6, SLC2A1, ITGA2B, ZMYM6, FLOT2, NOL3, ZCCHC8, MBD1, MCM4, CRELD1, RTL10, PROSER3, KMT2A, PPP3CB, LZTFL1, TMEM161A, FIP1L1, DENR, PRKAR2A, NUSAP1, TMEM123, DDX46, DUS1L, BRD9, PHF19, NOP56, RSRP1, SMIM29, SIPA1, ODF2, PRDX1, TBC1D25, GMPPA, NFATC3, TBC1D31, ANXA6, UQCRQ, SKA3, HINT1, MLH1, STXBP2, GOLGA1, GFUS, LRRC8D, IQGAP1, NOP58, TARS1, TARBP2, EXOSC7, ORC6, NDUFC1, CNOT6, FPGS, AATF, ARHGAP4, TMEM167A, TXNRD2, MTFR2, NFU1, ENSA, ACAP3, FANCD2, UBR4, EMP3, PIGW, LAMA5, DHRS11, N4BP2L2, ERI3, MAST2, KAT5, CLCC1, EXOSC2, RPL23, MTX2, FBXO7, ADIPOR1, TMEM33, ITPA, SMYD2, FERMT3, SINHCAF, PML, CTSC, R3HDM2, PAFAH1B1, NAA11, NAE1, VPS52, SYPL1, PFKM, GLUL, CSNK1D, MSL1, RHOA, TBL2, ARMC10, CACTIN, RBMX, ALDH16A1, ZC3H18, BBLN, RSL1D1, MRPS22, RELA, BAHCC1, CDCA5, GUSB, MRFAP1, PIP4P2, LEF1, E4F1, SMC4, GAPVD1, ZC3H15, RNF114, AKR1A1, DAZAP2, CD37, PYCR2, TMEM126B, ZBTB35, RACK1, RBBP7, OS9, GET4, UPF3A, CLASRP, ICAM1, DNAAF10, EIF3G, CCT7, TMEM161B, GSTK1, DIP2A, AIRIM, CEP83, SRPRA, ZNF664, IK, PRR13, ATP5MF-PTCD1, IFI27L1, RAB1A, NADSYN1, ARHGDIA, P4HA1, LSS, NDUFB2, GTPBP3, UBE3C, CDK1, DDAH2, BCL7B, ABCA7, ACTN4, IGF2BP2, EPHB4, EXOSC10, YAE1, UBN1, MICALL2, NR1H2, DDX42, ZCCHC17, PNISR, CREBZF, CAMTA2, AGPAT1, FAR1, SSR4, TMCO6, KXD1, ZNF638, FHL3, FCGR2A, TCIRG1, INO80E, GRK2, S100A6, HSPG2, EIF4A2, KIF23, LONP1, SCNM1, CALCOCO2, ATP13A2, HM13, EZH2, HMGN3, CAPZA1, EIF4G3, ZRANB2, SNRPA, FIBP, NBEAL1, HMGXB3, CNOT8, HIPK1, CDK16, NUMA1, HOOK2, SAP30BP, TAF10, AKAP9, PPP1R12A, FAM3A, LTAP1, VCF1, TNIP1, PPIE, CDC123, PHF2, NFE2, ANKRD13D, STRN4, DGKZ, CLPB, NDUFV1, ZMYND8, ARFIP2, SMN1, SPAG5, UBE2F, PAICS, IKBKB, ACBD4, CUL2, NECAB3, GNAS, DVL2, RAVER1, PAFAH1B3, ZMIZ1, PDE4DIP, TSNAX, BRAT1, TIAL1, ZNF431, FAM219B, COA8, GANAB, ATAD2, SMAD3, NKAPD1, KPNA1, RPL22L1, TRIM27, U2AF2, NECTIN2, TMEM259, PTK2B, DCUN1D2, TNPO2, HNRNPUL1, DYNC1H1, PHKG2, TRPT1, METTL21A, FIGNL1, TTC17, EHBP1, ATG101, HMBS, TMEM63B, BCL2L1, NAP1L4, SFXN1, ALAD, RARS1, ARMC8, TTLL3, AFDN, C2CD2L, RBM14, MIGA2, GABPB1, UGDH, C21orf58, CARS1, JMJD7, EI24, CABIN1, MZT2B, CDCA3, LZTS2, ACSM3, NDUFB8, IQSEC2, CHLSN, CD46, FXR1, MRPL4, RNF41, RALBP1, METTL15, TM2D1, NFRKB, ZDHHC4, NELFCD, LAMTOR5, CLTC, ZNF143, DCAF10, PFKL, NOL4L, EED, SETD6, DECR1, PRDM15, DMAC2, ATP11A, MMS19, GPR107, DAZAP1, KNL1, HEMK1, SRSF5, NCOR1, USP3, CREB1, NT5C3B, TRPM4, QDPR, FAM234A, IST1, TSPAN17, NME4, BMI1, HOXB3, RAP1B, PLTP, CLUH, FUBP1, POMT1, NDOR1, POLDIP3, ATP6V1B2, RTN4, TDRKH, BNIP2, DYNC2I1, GLT8D1, TIMM23B, WWOX, RUSF1, PSMD13, PGM2, PUS1, MRPL34, CALU, SORT1, PAXX, CLK2, ST6GALNAC1, PROSER1, ANAPC1, USP39, MAX, NDUFS2, CYBA, TMEM39A, MEF2A, CC2D1A, USP8, WARS1, ZNF276, BSCL2, FBH1, NCAPG, NCOR2, ZCCHC4, CMTR2, PRKAR1A, VCL, IVNS1ABP, FBRSL1, ENO1, HMG20B, PABPC1, SLC6A6, EFTUD2, ACD, BSG, ADAM15, HCFC1R1, ITGB5, HARS2, MICAL3, RPS24, FOSL1, TBX18, PRPSAP1, SEC23A, CNOT4, GYPC, MBTPS1, MPRIP, RIMKLB, STARD10, BLMH, AIFM1, PRC1, KHSRP, ZFYVE19, TAFA2, MGAT1, PRICKLE3, ATP1B3, GPCPD1, SERF2, TUBB6, MLLT6, KATNIP, GPI, ZNF785, LTBP4, NCAPG2, COPS3, MPDU1, SNAPIN, WIZ, CYP2R1, SYVN1, SUB1, GRIPAP1, NME2, MAZ, MCM7, NDUFAF1, UCK1, NSMF, ARL16, IRF3, DHPS, CSNK1G2, HSPD1, RBCK1, HNRNPA3, ZNF652, CLIP1, CPSF1, RINT1, EIF2D, RGL2, PPT2, CHD7, CLCN3, SPCS2, ACTR3, CCDC14, EIF4A1, NUCB1, TAF1C, MAT2A, ZNF680, PI4KA, CAPNS1, SRRM2, SUPT6H, YES1, CPSF7, CD53, FNBP4, COASY, MFF, HNRNPH3, VAC14, PRKRA, LMBR1L, SNAPC3, PSMA1, UBAC2, GRB10, SNRNP25, NDUFA5, SEC24D, REPIN1, SCRN3, RPS14, MYRF, PHKA2, NIPBL, NAT10, PSMB4, PRMT3, PACSIN2, ASAP3, DBF4, SRP54, ITPR1, UBE2V1, AP4M1, RPS6KA4, SPTBN2, NT5DC2, IGF2BP3, DGCR8, OSBPL7, EEF1A1, FCHO1, AP1G2, EHMT2, PGAP2, CCDC32, GRINA, ANAPC7, KHDRBS1, POLA2, MYO19, KLHL22, PRRC2A, AGRN, LRRC61, ZNF581, NQO2, IRAK1, NAMPT, BTNL9, ACP1, TIMM44, CMC2, NUP62, ZDHHC17, ADAMTSL4, PABPC4, KMT5A, HDAC10, SPAG4, ANAPC16, KCTD20, HMBOX1, FZR1, MARK3, OCEL1, CYB5R2, PNPLA6, SNX5, MZF1, EEF2, CNOT1, ZFYVE27, PHF8, NOP53, CRBN, SF1, PDE4A, DDX17, TCERG1, OSBPL2, RAB24, GSTM2, TIAM2, BID, MED24, MDH2, SLC35B2, ZMYM2, XRCC3, UQCC1, EWSR1, FAM50A, DMXL1, NAA10, SH3BP5, SNRNP70, KLHL24, HUWE1, KDM4B, SUPT5H, NSUN5, SP3, SEC13, WDFY1, PQBP1, GTF3C1, TNIK, GRHPR, ARFGAP1, PKP4, SRP14, RNPEP, RETSAT, FANCA, YY1AP1, C1orf50, B4GALT2, ERV3-1, MARK2, PTTG1IP, HNRNPDL, ZNF641, FBXL19, REEP4, DNAJC11, LETMD1, SRRM1, UBTF, ALG3, SF3A1, ISYNA1, APBB3, POLD1, RNASET2, PRDX5, FBRS, BLTP2, BBS4, STK25, TRIM3, RUVBL2, DTYMK, RERE, UBQLN4, YWHAZ, MIOS, RPP21, LARP1, DYNC1LI2, CSNK1E, GRAP2, VPS29, UBA6, UNKL, SON, UBL5, PHF1, CCHCR1, MACROD1, SFSWAP, PPCS, DCUN1D5, MAGEA12
